Paper: PMC5942211
Source: Rummagene, which extracts columns of genes from supplementary tables. Genes are given as human symbols even where the study used another organism, and not in the table's order.

Column: wjon-09-066.nxml--Gene
Caption: ATM (G2863V), which in silico analysis utilizing PolyPhen-2 software (http://genetics.bwh.harvard.edu/pph2/) predicted as probably damaging (**Table 1**)  In Silico Analysis of VUS Identified by NGS of Bone-Marrow Cells in a CML Patient with BCR/ABL-negative AMLARID1AARID2ATMMKI67MYO18ANCSTN
Genes (6): ARID1A ARID2 ATM MKI67 MYO18A NCSTN
